Source: Rummagene, which extracts columns of genes from supplementary tables. Genes are given as human symbols even where the study used another organism, and not in the table's order.

Genes (1089): AACS ABCA1 ABCC4 ABHD17A ABHD17C ABHD6 ABI1 ABLIM1 ABLIM2 ABLIM3 ABR ABTB3 ACAP3 ACSL1 ACSL3 ACSS2 ACVR2A ADAM23 ADAMTS17 ADAMTSL3 ADAP1 ADARB2 ADCY1 ADCY10 ADCY8 ADD1 ADGRB3 ADGRL3 AFDN AGTPBP1 AHCYL1 AHI1 AIG1 AKAP10 AKR1A1 AKT3 ALCAM ALDH18A1 ALKBH8 AMZ2 ANGEL1 ANK2 ANKFN1 ANKH ANKRD44 ANKRD50 ANLN AP2A1 AP3S1 APBA2 APLP1 APLP2 APOE APOLD1 AQP4 ARAP2 AREL1 ARHGAP1 ARHGAP22 ARHGAP23 ARHGEF10 ARHGEF2 ARHGEF28 ARHGEF3 ARK2C ARL3 ARPP21 ARRB1 ASAP1 ASCC3 ASNSD1 ASPSCR1 ATE1 ATG13 ATG2B ATIC ATP1B3 ATP2A2 ATP2B1 ATP8A2 ATP9A ATR ATRAID ATRNL1 AUTS2 BAALC BACE2 BAIAP2 BANP BBS9 BCL11B BCL2L1 BCR BEND6 BFSP2 BICD1 BIN1 BLM BLTP3B BMP6 BOC BRAP BRAT1 BRD3 BRD4 BRF1 BRINP1 BRWD3 BZW2 C10orf90 C1QL1 C2orf80 CA8 CABCOCO1 CACNA1C CACNA1D CACNA2D1 CACNB2 CADM1 CADM2 CADPS2 CALCRL CAMK1D CAMK2B CAMK4 CAMSAP1 CARNMT1 CARNS1 CAVIN4 CBX6 CC2D2A CCDC50 CCDC6 CCDC88A CCDC93 CCNL2 CCNY CCP110 CCSER2 CD22 CDC27 CDH10 CDH13 CDH20 CDH4 CDH7 CDIN1 CDK18 CDK19 CDK5RAP2 CECR2 CELF1 CELF4 CEP104 CEP112 CEP135 CEP57L1 CERCAM CERS4 CFLAR CHCHD3 CHD1L CHD8 CHIC2 CHL1 CHN1 CHN2 CHRM3 CIRBP CIT CIZ1 CKB CLASRP CLIC4 CLIP4 CLMN CLSTN2 CLVS1 CMIP CMTM5 CMTM7 CNTN2 CNTN5 CNTN6 CNTNAP2 COG5 COL11A1 COL25A1 COL4A1 COL4A5 COL9A1 COPA CORO2B COX5A CPM CPNE1 CPPED1 CPSF6 CRB1 CREB5 CRMP1 CRTC1 CSGALNACT1 CSMD1 CSMD3 CSPG5 CSRNP3 CST3 CTNNA2 CTNNA3 CTNNAL1 CTTNBP2 CUX1 CWC27 CWF19L2 CYP2J2 CYP39A1 DAAM2 DCAF8 DCP2 DCUN1D2 DCX DDB1 DDI2 DDR1 DDX17 DDX18 DDX31 DDX3X DDX5 DENND11 DENND1A DENND2A DEPTOR DFFA DHCR24 DHCR7 DIAPH2 DIAPH3 DISC1 DIXDC1 DMPK DNAJB12 DNAJB5 DNAJC6 DOCK1 DOCK6 DOCK9 DOK6 DOP1B DPF3 DPP10 DPP6 DPP7 DPY19L1 DPYSL2 DPYSL3 DPYSL5 DTNA DYNC1I2 DYNC1LI2 DYNC2I1 DYNLRB1 DZIP1 E2F3 EBF1 ECE1 ECSIT EDIL3 EEF1A1 EEF2 EEIG1 EFCAB11 EFNA5 EIF4G3 ELAPOR2 ELAVL3 ELFN2 ELL2 ELMO1 EML4 ENOX1 ENPP2 ENTREP2 EPB41 EPB41L1 EPB41L4A EPB41L4B EPC1 EPHA4 EPHA7 EPHB2 EPN2 EPS8 ERBB4 ERC1 ERI3 ERLEC1 ESR2 ESRRG ETS1 EVI5 EXOC5 EYA1 FA2H FAIM2 FAM149B1 FAM171A1 FAM171B FAM222B FAM3C FAR1 FARP2 FAT1 FAT2 FBLN2 FBN2 FBXO11 FBXO21 FBXW7 FCHO1 FCHO2 FCHSD2 FDFT1 FEZ1 FGFR2 FHIT FKTN FLNB FMNL2 FNBP1 FNTB FOLH1 FOXK2 FOXO1 FOXP1 FOXP2 FOXRED1 FPGT FRAS1 FREM2 FRMD4A FRYL FSTL5 FUT8 FYN GAB1 GAB2 GABRB2 GALNT10 GALNT14 GALNT16 GALNT17 GARNL3 GASK1A GATB GDI1 GDPD1 GEN1 GFRA1 GHR GIT2 GLCE GLDN GLRB GMPS GNAS GNB4 GNG7 GNPAT GPATCH2 GPC5 GPC6 GPRC5B GRB2 GREB1 GREB1L GRIA1 GRIA2 GRIA3 GRIA4 GRID1 GRIK1 GRIK3 GRIN1 GRIN2B GRM1 GRM4 GSAP GSN GUK1 HEATR5A HECW1 HECW2 HELZ HERC2 HIBADH HID1 HIF1A HIP1R HIVEP3 HK1 HLCS HMG20A HMGB1 HMGCS1 HNRNPA2B1 HNRNPA3 HNRNPDL HNRNPU HOOK1 HS6ST2 HSD17B11 HSP90AB1 HSP90B1 HSPA8 ICE1 IFFO2 IFT122 IL16 ILDR2 IMMP2L INO80C INPP4B INSIG1 INTS6 INTS9 IQGAP2 IQSEC1 ITFG2 ITGA2 ITGB8 ITM2B ITPR1 ITPR2 JAKMIP1 JAKMIP3 KANK1 KAZN KCNAB3 KCNB2 KCNC1 KCND2 KCNH1 KCNH8 KCNIP3 KCNJ2 KCNJ3 KCNJ6 KCNK1 KCNMA1 KCNMB4 KCNQ5 KCNT2 KCTD16 KDM1A KHDRBS3 KIAA1549 KIAA1549L KIAA1755 KIF13A KIF13B KIF21B KIF22 KIF26B KIF2A KIF5C KIF6 KIRREL3 KLF12 KLHDC10 KLHL13 KLHL29 KLHL4 KLHL7 KNL1 KSR1 LAMA2 LAMA3 LANCL2 LARP4 LAS1L LCMT1 LDB3 LDLR LDLRAD4 LENG8 LHFPL3 LHFPL6 LIMCH1 LIMK2 LLGL1 LMF1 LNPEP LONP2 LPA LPCAT1 LPCAT2 LRCH2 LRP1 LRRC3B LRRC75A LRRN2 LRRTM4 LTAP1 LUC7L LUC7L3 LUZP2 LYPLAL1 LZTS2 MAG MAGED4B MAGI2 MAL MAML2 MAML3 MAN1C1 MAN2A1 MAP2 MAP3K1 MAP3K13 MAP3K14 MAP3K5 MAP4 MAP4K4 MAP6 MAP7 MAPRE2 MASP1 MAST3 MAST4 MAU2 MAVS MB21D2 MBNL2 MBP MBTPS1 MCC MCCC1 MCF2L MCTP1 ME1 ME3 MED12L MED27 MEGF10 MEGF11 MEIOB MEIS2 MFF MGLL MIOS MIPOL1 MITF MKX MMP16 MMP17 MMP24 MMS22L MOBP MOG MPHOSPH10 MPP3 MPPED2 MRPL39 MSANTD3-TMEFF1 MSL1 MSRA MT-ND4 MTCL2 MTMR10 MTUS1 MTUS2 MYH14 MYL6 MYO1D MYO1E MYO9B NAALADL2 NAP1L4 NAV3 NCALD NCAM2 NCOA1 NCOA6 NCOA7 NDRG1 NDST1 NDST3 NDST4 NDUFS2 NEDD1 NEDD4L NEGR1 NEK4 NEMF NETO1 NEU3 NEUROD1 NFAT5 NFIA NFIX NKAIN2 NKAIN4 NLGN1 NLGN4X NLK NME7 NOC3L NOL4 NOTCH1 NOVA1 NOX4 NPAS2 NPTX1 NPTXR NREP NRG1 NRG4 NRXN1 NSDHL NT5E NTNG1 NTNG2 NUAK1 NUBPL NUCLEOLIN NUP153 NXN NXPE3 NXPH1 NYAP2 OBSCN ODF2L OGDH OLFM2 OLFM3 OLIG2 OPALIN OPCML OSBP2 OSBPL10 OSBPL1A OSBPL5 OSTF1 OXR1 P2RX7 P4HA1 PACS2 PADI2 PAM PANK1 PATJ PAX3 PAX6 PCBP4 PCCA PCCB PCDH15 PCDHAC2 PCDHGC5 PCID2 PCLO PCMT1 PCNX2 PCSK2 PCSK6 PDE10A PDE1A PDE4B PDE7B PDE8A PDGFRA PDIA3 PDIA6 PDLIM5 PDZRN3 PDZRN4 PEX5L PEX7 PGBD5 PGM2 PGM2L1 PHACTR2 PHF14 PHF21B PHKA1 PHLPP1 PHRF1 PIBF1 PID1 PIGN PIK3C3 PIK3CB PIK3R1 PIP4K2A PKP2 PLA2G4A PLCB1 PLCE1 PLCL1 PLCL2 PLEKHA2 PLEKHA6 PLEKHB1 PLEKHG3 PLEKHH1 PLLP PLP1 PLPP2 PLPP4 PLPPR1 PLXDC2 PLXNC1 PNISR PNPLA8 POLR1B POLR2F PPFIA4 PPIL3 PPM1E PPP1R21 PPP1R35 PPP2R2C PPP2R2D PPP2R3A PPP6R2 PRDM8 PREX1 PRIMA1 PRKAA1 PRKCI PRKD1 PRKD2 PRMT3 PRMT9 PRPF40B PRPF8 PRR11 PRRC1 PRRC2B PRSS55 PSMD5 PSPC1 PTBP3 PTCH1 PTGDS PTK2B PTN PTPDC1 PTPN12 PTPN9 PTPRG PTPRM PTPRR PTPRT PTPRZ1 PUF60 PUM1 PUS7 RAB11FIP4 RABGAP1L RABGEF1 RAD51C RALGPS1 RALGPS2 RALYL RANBP17 RAP1GDS1 RAPGEF1 RAPGEF4 RAPGEF5 RASA2 RASGRP3 RBFOX1 RBFOX3 RBL2 RBM33 RBMS1 RC3H1 RC3H2 RCHY1 RELN RFX3 RFX4 RGL1 RGS12 RGS22 RGS6 RIMS2 RIN3 RNF220 ROBO2 ROCK1 ROCK2 ROGDI ROR2 RPAP1 RPL3 RPS12 RPS15 RPS27A RPS6KA2 RRAS2 RSRP1 RTKN2 RUBCN RUFY2 RUNDC3A RYR2 S100B SAMD12 SAMD5 SASH1 SATB1 SBNO1 SCARB2 SCFD1 SCG5 SCHIP1 SCN1A SCN3A SCN9A SCUBE2 SDK2 SEC14L1 SECISBP2L SEL1L SELENOF SELENOP SEMA3D SEMA3E SEMA5A SERPINI1 SESN1 SFMBT2 SGCG SGCZ SGK1 SGK2 SH3GL1 SH3GL2 SH3GL3 SH3GLB2 SH3RF1 SH3RF3 SH3TC2 SHANK2 SHF SHOC1 SHOC2 SHTN1 SIDT1 SIMC1 SLAIN1 SLC11A2 SLC12A2 SLC13A3 SLC17A7 SLC1A1 SLC24A2 SLC24A3 SLC24A5 SLC25A13 SLC25A29 SLC25A5 SLC27A4 SLC2A10 SLC2A13 SLC30A6 SLC35F1 SLC35F3 SLC35F4 SLC43A2 SLC44A1 SLC44A5 SLC4A4 SLC5A11 SLC8A1 SLCO3A1 SLIT2 SLMAP SMARCB1 SMC1A SMC4 SNAP25 SNAPC3 SNCA SND1 SNED1 SNRNP70 SNTG1 SNURF SNX1 SNX13 SNX24 SNX25 SNX29 SNX31 SNX6 SON SORCS1 SOS2 SOX5 SOX6 SPAG9 SPATS2 SPHKAP SPOCK1 SPOCK2 SPON1 SPRED1 SPTLC1 SQLE SRCIN1 SRGAP1 SRGAP3 SRRM3 SS18 ST18 ST6GALNAC3 ST6GALNAC5 ST7L ST8SIA5 STAG1 STK25 STK32B STMN2 STMN4 STRADB STX2 STXBP1 STXBP5 STXBP5L SUFU SULF2 SUSD6 SVEP1 SWAP70 SYBU SYN2 SYNE1 SYNGR1 SYNJ2 SYP SYT12 TAB2 TACC2 TAFA2 TARS3 TBC1D14 TBC1D22A TBC1D9 TCF20 TCF7L2 TCP11L2 TECPR2 TECR TENM1 TENT4A TESK2 TET1 TEX2 TF TFAM TFEB THSD7A THSD7B TIA1 TIAL1 TIAM1 TIMM23 TKT TMC7 TMCC3 TMEFF2 TMEM108 TMEM132B TMEM132D TMEM144 TMEM178A TMEM184B TMEM59L TMEM63A TMEM63C TMEM64 TMEM87A TMLHE TMTC1 TMTC2 TMTC3 TMTC4 TNK2 TNPO2 TNR TNRC18 TNRC6B TNS3 TOX TPCN1 TPK1 TRAP1 TRERF1 TRHDE TRIM23 TRIM36 TRIM44 TRIM9 TRIO TRMT61B TRMT9B TRPM3 TRPS1 TSC2 TSHZ2 TSPAN15 TSPAN5 TSPAN9 TTC7B TTI2 TTLL11 TTLL7 TTYH1 TTYH2 TUBB4A UBAC2 UBASH3B UBE2E1 UBR1 UGP2 UIMC1 UNC13B UNC13C UNC5A UNC5C UNC5D UNC80 USP45 USP48 USP6NL USP9X USP9Y UST UTP20 UTY VCAN VEGFA VLDLR VPS28 VPS50 VSTM2B WDR37 WDR59 WDR62 WLS XKR6 XPNPEP3 XPO5 XRCC5 XYLT1 YPEL3 YTHDC1 ZBTB16 ZBTB18 ZBTB20 ZBTB38 ZBTB44 ZBTB46 ZBTB47 ZC2HC1A ZC3H14 ZCCHC24 ZFPM2 ZFY ZIC1 ZMIZ1 ZMYM2 ZMYND8 ZNF107 ZNF124 ZNF146 ZNF335 ZNF385B ZNF385D ZNF397 ZNF516 ZNF521 ZNF827 ZRANB2
Column: 12974_2024_3012_MOESM10_ESM.xlsx-Table7_DE_oligos-Unnamed_0
Caption: differentiation and genes induced by chorioamnionitis were associated with myelination (Fig. 4d, Additional file **10**)  Additional file 10: Table S5. Differentially expressed genes in LPS compared to controls in the oligodendrocyte cluster

Genes (6): C5AR1 CD14 CD19 CD63 NCAM1 PTPRC
Column: 12974_2024_Article_3012.nxml--Antibody
Caption: delivery, extra-placental membranes were collected and dissected away from the placenta as previously described [**2**]  Antibodies used in flow cytometry experimentsCD45HLA-DRCD3CD14CD56CD88CD19CD20CD16CD63Live/Dead

Genes (168): ADAM12 ADAM28 ADAMTS18 ADAMTS6 ALCAM APOLD1 ARHGAP24 ASIC2 ATAD2 ATRNL1 ATXN1 BCAS1 BMPER BOC BRCA2 CACNA2D3 CACNB2 CADM2 CCDC85A CDH20 CDK10 CENPE CENPP CEP126 CHRM3 CHST9 CIT CLN8 CLSTN2 CNTN5 CNTNAP2 CNTNAP5 COL25A1 COL4A5 COLEC12 CPM CSMD1 CSMD3 DAB2 DCC DIAPH3 DMD EBF3 EDIL3 EGFR ELAVL2 ENPP6 ENTPD1 EPB41L2 EYA4 F13A1 FBN2 FBXL7 FGFR2 FOXN2 FOXP2 FRMD4A FRMD4B FRMPD4 FSTL4 FSTL5 GABBR2 GABRB2 GALNT3 GALNTL6 GFAP GPR34 GRB7 GRIA1 GRM5 HES6 HNRNPAB HUNK IL17D IPCEF1 IPMK ITGB3BP KALRN KCNAB1 KCNIP1 KCNIP4 KCNN3 KCNQ3 KIF13A KIRREL3 KLHL13 LAMA2 LRP1B LRRC3B LRRC7 LRRTM4 LUZP2 MAST4 MBP METTL16 METTL23 MIS18BP1 MOBP NAALADL2 NCAM2 NDST4 NDUFS6 NEBL NEK10 NKAIN2 NNAT NRXN3 NTN4 NWD2 PDE7B PHYHIPL PI15 PLP1 PLXDC2 PPM1E PRAG1 PREX2 PRKG1 PSMD8 PTPRO RAB21 RASGEF1B RBFOX1 RBMS3 RBPJ RNF220 ROR1 RPL6 RTKN2 SCN2A SELENOF SELENOP SGCZ SH3GL3 SH3RF3 SHISA9 SLC24A2 SLC44A5 SLC4A4 SLC6A11 SLC8A1 SMC4 SORL1 SPOCK1 ST6GALNAC3 STON2 SULF2 SYNDIG1 TCF7L1 TCF7L2 TENM2 TMEM108 TMTC1 TOP2A TOX TRPC7 TRPM3 UBE2L3 UNC13C UNC5C UNC5D VEPH1 VWF ZC3H12C ZEB1 ZFPM2 ZMIZ2 ZNF385D
Column: 12974_2024_3012_MOESM7_ESM.xlsx-Top_10_Markers-Unnamed_7
Caption: committing GCs, migrating GCs, maturing GCs, and mature GCs (Fig. 2c, d, Additional file **7**)  Additional file 7: Table S2. Top 10 differentially expressed genes for specific cell clusters: GCPs/GCs, Purkinje cells, oligodendrocytes, microglia, and astrocytes

Genes (295): ABCA1 ABCC8 ADGRV1 AFAP1L2 AGAP1 AK5 AMPH ANK1 ANK2 ANKRD18B ANKS1B ANO4 ARPP21 ASIC2 AXIN1 BANP BMP5 BMPER BRSK2 BTNL3 CABLES1 CACNA1B CACNA1G CACNB2 CACNB4 CALD1 CAMK4 CAMKK2 CASTOR2 CATSPER2 CDH13 CDH18 CDH20 CDH23 CDH4 CDH7 CDK15 CECR2 CELF4 CEP57L1 CERKL CHGB CHN2 CKB CLK1 CLSTN2 CMIP CNR1 CNTN6 CNTNAP2 COL21A1 COL25A1 CRTC1 CST3 CTIF DCC DDAH1 DENND2A DGKG DIXDC1 DKK3 DMD DMPK DNM2 DPF3 DRC11 DSCAM DYNC1H1 DYNC1I1 EBF3 EEF1A1 EHMT1 ELMO1 EPB41L4A EPHB2 ETV1 EXOC7 FAT1 FAT2 FGF14 FGFR1 FILIP1L FLNB FRAS1 FRMD4B FSTL4 FSTL5 GABBR2 GABRB2 GABRB3 GALNTL6 GFRA2 GLI2 GPC6 GRAMD1B GRAMD4 GRIN2A GRK3 GRK4 GRM1 GRM4 GSE1 HDAC4 HERC1 HES6 HIP1R HMCN1 HTR1E ID2 IGSF21 IL16 IQSEC1 ITPR1 KCNC1 KCNG2 KCNH8 KCNIP4 KCNK10 KCNQ2 KCNQ5 KDM4B KIAA0319 KIAA1549 KLHL29 KSR2 LAMA5 LHFPL3 LHFPL6 LRCH1 LRP1B LRRC3B LRRTM4 LUZP2 LYST MAD1L1 MAGI2 MAML2 MAP3K9 MAPK4 MAPK8IP3 MARCKS MDGA1 MEGF11 MPHOSPH10 MSI2 MT-ATP6 MT-CO1 MT-CO3 MT-CYB MT-ND1 MT-ND4 MTCL1 MTUS2 MYO10 MYT1 NEGR1 NELL1 NETO2 NFIC NINL NKAIN3 NMNAT2 NOS1AP NPTX1 NPTXR NRG4 NRXN3 NTSR1 NXN NXPH1 OLFM1 OLFM2 ONECUT2 OPCML OSBP2 PALM PATJ PCNX2 PDE1A PDE4A PDE9A PDGFC PEX5L PGAP1 PGBD5 PHACTR3 PHF21B PHIP PIK3R1 PLCL1 PLPPR4 PLXDC2 PLXNA3 PLXNB2 PPARGC1B PPFIA4 PPIP5K2 PPP2R2B PPP2R2C PPP2R3A PRDM8 PREX1 PRKAG2 PRKCE PRR16 PRUNE2 PTGER3 PTK2B PTPRG PTPRS RAB11FIP3 RAB11FIP4 RAB37 RAB3C RABGAP1L RABL6 RAI1 RBFOX1 RBFOX3 RBM5 RBMS3 RGS12 RGS6 RIMS3 RUNX1T1 RYR3 SAMD12 SCN2A SDK2 SEL1L3 SEZ6L SH3GL1 SHANK2 SIDT1 SLC1A2 SLC20A2 SLC22A23 SLC24A2 SLC25A13 SLC44A5 SLC4A4 SLC66A2 SLCO3A1 SLITRK2 SMARCA4 SNAP25 SNED1 SORCS1 SORL1 SPG7 SPOCK1 SSBP3 STK31 STXBP5L SUGCT SYBU SYN2 SYNDIG1 SYT1 SYT12 SYT4 TAFA5 TANC1 TBC1D1 TBC1D16 TBC1D22A TBC1D8 TBCD TENM2 TMEM132C TMEM178A TNRC18 TOP6BL TRMT9B TRPM3 TRRAP TSPAN18 TSPAN9 UBASH3B UCKL1 UNC5A UNC5D VAV2 VSNL1 YJU2B ZBTB18 ZBTB20 ZBTB46 ZFPM2 ZMIZ1 ZNF107 ZNF385B ZNF385D ZNF423 ZNF804A
Column: 12974_2024_3012_MOESM9_ESM.xlsx-DE_purkinje-Unnamed_0; 12974_2024_3012_MOESM8_ESM.xlsx-DE_gc-Unnamed_0
Caption: LPS-exposed compared to control fetuses resulted in 302 regulated genes (Fig. 3d, Additional file **9**)  Additional file 9: Table S4. Differentially expressed genes in LPS compared to controls in the Purkinje cell cluster

Genes (198): A2M ABTB3 ADAMTS12 ADARB2 ALDH1A2 ALK ANGPT1 ANOS1 APBB1IP APOE APOLD1 ARHGAP24 ARHGAP26 ARHGAP29 ARHGEF33 ASIC2 ASPM ASTN2 ATAD2 ATP1A2 BCAS1 BICC1 BOC BRCA1 BRCA2 BRIP1 CA8 CACHD1 CADM2 CCBE1 CDH20 CENPE CENPF CENPP CFAP54 CHRM3 CHST9 CLSTN2 CNTN5 COL12A1 COL1A2 COL25A1 COL4A5 CSGALNACT1 CSMD3 DAB2 DGKH DIAPH3 DNAH6 DNAH7 DNAH9 DPP10 EBF3 EDIL3 EDNRA ELAVL2 ENTPD1 EPB41L2 ETS1 FGFR2 FILIP1L FLI1 FLT1 FN1 FOXP2 FRMD3 FRMD4A FRMD4B FRMPD4 FSTL4 FSTL5 GABRB2 GAD1 GAD2 GALNTL6 GLI3 GRIA1 GRIA3 GRIK1 GRM3 GRM5 GRM7 GRM8 HES6 HTR1E HTR1F HTR2C HUNK IGFBP7 INPP4B INPP5D ITGA8 ITGB3BP ITGBL1 ITPR1 KALRN KCNAB1 KCNIP1 KCNIP4 KCNMA1 KCNN3 KIAA1217 KIF14 KLHL1 LHFPL3 LMX1A LRP1B LRRC7 LUZP2 MAST4 MBP MECOM MEF2C MERTK MMS22L MT-ATP6 MT-CO1 MT-CO2 MT-CO3 MT-CYB MT-ND1 MT-ND4 NDST4 NECAB1 NEK11 NELL1 NNAT NPAS3 NRXN3 NTN4 NTNG1 NXPH1 OPCML PAPPA2 PAX2 PAX3 PCDH15 PDZRN4 PEX5L PID1 PIP5K1B PLCXD3 PLPPR1 POLA1 PREX2 PRR11 PTK2B PTN PTPRM RAD51B RASGEF1B RBFOX1 RBM47 RBMS3 RBPMS RCSD1 RFX4 RGS6 ROR1 RORA RPH3A RSPO2 RTKN2 SAMD3 SCN2A SEMA5A SGCZ SHISA9 SLC1A3 SLC1A6 SLC35F4 SLC38A11 SLC7A1 SLC9A9 SMC4 SORCS3 SORL1 SOX6 SPOCK1 SVIL SYN3 TAFA2 TENM2 TFAP2B THSD7B TMEFF2 TMEM132C TNC TNS3 TOP2A TRPC3 TRPC7 TRPM3 TTR XKR4 XYLT1 ZGRF1 ZNF385B
Column: 12974_2024_3012_MOESM6_ESM.xlsx-top10-gene
Caption: to IA LPS or placebo. We then analyzed the transcriptome from 30,711 single nuclei (17,**6**)  Additional file 6: Table S1. Top 10 differentially expressed genes in each of the 24 clusters identified, used for cell type identification

Paper: PMC10777625
